Paper: PMC9626680 (part 3 of 5)
Source: Rummagene, which extracts columns of genes from supplementary tables. Genes are given as human symbols even where the study used another organism, and not in the table's order.

Column: mmc2.xlsx-Ductal-Muraro_Cell_Systems
Genes (1203): ABCB1 ABCC3 ABHD11 ABHD2 ABHD4 ABI1 ABRACL ACAA1 ACAA2 ACADVL ACSL4 ACSS1 ACSS2 ACTB ACTG1 ACTN4 ACTR3 ADAM10 ADAM9 ADAMTS1 ADAMTS9 ADCY5 ADD3 ADGRA3 ADGRF1 ADGRG6 ADH1C ADI1 ADRA2A AFAP1 AFDN AGAP1 AGPAT3 AGRN AHCYL1 AHNAK AHR AKAP13 AKAP7 AKR1A1 AKR1B10 AKR1C1 AKR1C2 AKR1C3 ALAD ALDH1A2 ALDH1A3 ALDH2 ALDH3A2 ALDOA ALKAL2 AMBP AMOTL1 AMOTL2 ANK3 ANKRD10 ANKRD13A ANKRD9 ANO6 ANPEP ANXA1 ANXA11 ANXA2 ANXA3 ANXA4 ANXA5 ANXA9 APCDD1 APCS APEX1 APLP2 APOBEC3C APOL1 APOL6 APP AQP1 AR ARAP2 ARF6 ARHGAP12 ARHGAP21 ARHGAP26 ARHGAP29 ARHGEF12 ARHGEF40 ARL4C ARL6IP1 ARL6IP5 ARPC1B ARPC5 ARSD ASAH1 ASAP2 ASS1 ATF3 ATP10B ATP11A ATP11B ATP13A3 ATP1A1 ATP1B1 ATP2B4 ATP5F1A ATP5F1B ATP5F1C ATP5MC3 ATP5PO ATP8B1 B2M B3GNT5 B3GNT7 B4GALT1 B4GALT4 B4GALT5 BAAT BACE2 BAIAP2L1 BAMBI BAZ1A BCL10 BCL2 BCL3 BDH2 BHLHE40 BICC1 BIRC3 BKGD BLVRB BMP2 BMP4 BNIP5 BTBD7 BTG1 BZW1 C1R C1RL C1S C1orf116 C1orf198 C3 C6 C6orf132 CA12 CA2 CADPS2 CALD1 CALM2 CAMKK2 CANT1 CAP1 CAPN1 CAPN2 CAPN5 CAPN6 CAPZA1 CARHSP1 CASK CASP10 CASP4 CASP6 CASP7 CAST CAT CAV1 CAV2 CBR1 CBX3 CCDC141 CCDC198 CCDC50 CCDC6 CCDC71L CCL2 CCL28 CCN1 CCN2 CCND1 CCNG2 CCT2 CD151 CD24 CD2AP CD44 CD47 CD59 CD63 CD74 CD9 CDC42EP1 CDH1 CDH6 CDK2AP2 CDK6 CDKN2B CDR2 CDR2L CDS1 CDX2 CEACAM6 CEACAM7 CEBPB CEBPD CEMIP2 CERS2 CFAP221 CFB CFH CFI CFL1 CFLAR CFTR CGN CGNL1 CHD4 CHI3L1 CHMP2B CHMP4C CHP1 CHST4 CIAO2A CITED4 CLDN1 CLDN10 CLDN12 CLDN2 CLDN23 CLDN4 CLDN7 CLIC1 CLIC4 CLINT1 CLMN CMPK1 CMTM7 CNDP2 CNN2 CNN3 CNOT12 CNPPD1 COL18A1 CORO1C COX5A COX6A1 COX6B1 COX7B COX7C COXFA4 CPM CPPED1 CPT1A CREB3L1 CREB5 CRIM1 CRP CRYAB CRYZ CS CSF1 CSRP1 CTBP2 CTNNA1 CTNNB1 CTSD CTSE CTSH CTSO CTSS CTTN CTTNBP2NL CX3CL1 CXADR CXCL1 CXCL16 CXCL2 CXCL3 CXCL6 CXCL8 CYB5A CYC1 CYCS CYFIP1 CYP1B1 CYP3A5 CYP51A1 CYS1 CYTH2 DAB2 DAB2IP DAZAP2 DBN1 DCDC2 DCTPP1 DDAH1 DDAH2 DDIT4 DDX52 DECR1 DEFB1 DGLUCY DHCR24 DHRS3 DHX15 DIAPH1 DLD DLG3 DMKN DNMBP DRC11 DSC2 DSG2 DTX4 DUOX2 DUSP1 DUSP16 DUSP23 DUSP4 DUSP5 DYNC1I2 DYNLT1 DYRK2 EBP ECH1 EDN1 EEIG1 EEPD1 EFEMP1 EFNA1 EFNB2 EGFR EGLN1 EGR1 EHD4 EHF EIF2S3 EIF4E2 EIF4EBP2 EIF4G2 EIF6 ELF1 ELF3 ELOVL1 ELOVL7 ENAH ENC1 EPB41L4A EPCAM EPHA2 EPHB4 EPS8 ERBB2 ERBB3 ERBIN ERGIC1 ERICH5 ERLIN2 ERO1A ERRFI1 ESRRA ETS2 ETV6 EXT1 EZR F11R F2RL1 FA2H FAHD1 FAIM FAM107B FAM110C FAM111A FAM171A1 FAM32A FAM3B FARP1 FAT1 FBLIM1 FBXO21 FDFT1 FEZ2 FGD6 FGFR2 FGFRL1 FH FILIP1L FLNA FLNB FLRT2 FLRT3 FMNL2 FNBP1L FNDC3B FNDC4 FOSL2 FOXC1 FOXO3 FOXQ1 FRAS1 FRMD4B FSTL1 FUCA1 FUT3 FUT4 FZD5 GAB1 GADD45A GALNT1 GALNT2 GALNT3 GALNT7 GATA6 GATM GBP2 GBP3 GCC2 GCNT3 GDE1 GDF15 GGT1 GJA1 GJB1 GLB1 GLO1 GLUL GMNN GNG12 GNG5 GNS GOLM1 GOT1 GOT2 GPRC5B GPX1 GPX2 GRN GSTK1 GSTM4 GSTO1 GSTP1 GSTT1 GUCD1 GULP1 GYPC H3-3B HABP2 HADHA HADHB HDAC2 HDAC7 HDGF HDHD3 HEBP1 HEBP2 HECTD3 HEG1 HES1 HEXB HGSNAT HHEX HIF1A HINT3 HK1 HKDC1 HLA-B HLA-C HLA-DQB1 HLA-DRA HLA-DRB1 HLA-E HLA-F HMGB1 HMGCS1 HMGN1 HNF1B HNMT HNRNPAB HNRNPF HOMER2 HPCAL1 HS3ST1 HSD17B11 HSD17B2 HSD3B7 HSPB1 HSPB8 HTATIP2 HUNK HYAL1 ICAM1 ID2 IDH1 IDH2 IER2 IFFO2 IFIT2 IFIT3 IFITM2 IFITM3 IFNAR1 IFNAR2 IFNGR1 IFNGR2 IGF2BP2 IGF2R IGFBP3 IGFBP7 IGSF3 IL1R1 IL1RN IL32 IL4R IL6ST IMPA2 INAVA INSIG2 INSR IQCK IQGAP1 IQGAP2 ITGA2 ITGA3 ITGA6 ITGAV ITGB1 ITGB4 ITGB5 ITGB8 ITIH5 ITPR2 ITPRID2 JAG1 JCAD JOSD1 JPT1 JUN JUP KANSL1L KCNJ15 KCNJ16 KCNK5 KCNQ1 KDM5B KDSR KIAA1217 KIAA1671 KIF13B KIF1C KLF3 KLF5 KLF6 KLHL24 KLHL5 KNOP1 KRT18 KRT19 KRT23 KRT7 KRT8 KRT80 KRTCAP3 LACTB LAD1 LAMA3 LAMA5 LAMB1 LAMB2 LAMB3 LAMC1 LAMC2 LAMP2 LANCL1 LAPTM4A LAPTM4B LASP1 LATS2 LBH LBR LCN2 LDHA LDLR LEPROT LGALS3 LGALS3BP LGALS4 LGALS8 LGALS9 LGR4 LIF LIMA1 LIPH LITAF LMAN2 LMNA LMO4 LMO7 LNX2 LPGAT1 LPP LRATD2 LRG1 LRP10 LRRC8A LRRFIP1 LRRFIP2 LURAP1L LUZP1 LYN LYPD1 LYPLA1 LYZ MACC1 MACF1 MAFF MAGI1 MAGI3 MAL2 MALL MAOB MAP1LC3B MAP3K1 MAP3K20 MAP4 MARCKS MARCKSL1 MARVELD3 MAT2B MBD2 MBOAT1 MCAM MCL1 MDH1 MDK MELTF MET MGAT4B MGAT5 MGLL MGST3 MICA MID1 MINDY2 MITF MLEC MLPH MMP7 MOB3B MPC1 MPRIP MPZL1 MPZL2 MRPL15 MSMO1 MSN MTCL1 MTMR12 MTUS1 MUC1 MUC20 MYD88 MYH9 MYL12A MYL12B MYO1B MYO1C MYO1E MYO5B MYO5C MYO6 MYOF MYRF MYZAP NAMPT NAPG NARS1 NBN NBPF10 NCEH1 NCK2 NCMAP NCOA4 NCOA7 NDFIP2 NDRG2 NDUFA6 NDUFS2 NECAP2 NECTIN2 NECTIN4 NEDD4L NEDD9 NET1 NEURL3 NFE2L2 NFIA NFIB NFIX NFKB1 NFKBIA NFKBIZ NHERF1 NHSL3 NIBAN2 NIPSNAP1 NIPSNAP2 NLN NLRP2 NMT2 NNT NOTCH2 NPAS2 NPC2 NR0B2 NR1H4 NR2F2 NR5A2 NRAS NRP1 NT5C2 NTN4 NTRK2 NUAK2 OCIAD2 OCLN ODC1 OGA OLFM4 ONECUT1 ONECUT2 OPTN OSBPL1A OSMR OXSR1 PACSIN2 PAFAH2 PAIP1 PAK2 PALM3 PAQR5 PARD3 PARD6B PARP14 PARP4 PARVA PATJ PAWR PBX1 PBXIP1 PCSK5 PCYOX1 PDCD6IP PDE3A PDE5A PDGFC PDGFD PDHA1 PDIA5 PDLIM1 PDLIM3 PDLIM5 PDP1 PDZK1IP1 PEA15 PFKFB3 PFKP PFN1 PGCKA1 PGM2L1 PHB1 PHLDA1 PHLDA2 PHLDB2 PICALM PIGR PIGS PIK3AP1 PIK3IP1 PIK3R1 PKHD1 PKP4 PLAU PLAUR PLD1 PLEKHA1 PLEKHA2 PLEKHB1 PLEKHG3 PLLP PLPP2 PLS1 PLS3 PLSCR1 PLXNB1 PMEPA1 PNKD PNPLA2 PNRC1 POF1B PON2 PPARGC1A PPDPF PPFIBP1 PPIA PPIC PPIF PPP1CB PPP1R11 PPP1R13L PPP1R18 PPP2R3A PPP2R5A PPP4R1 PRAG1 PRDM16 PRDX1 PRKCA PRKX PROM1 PROSER2 PRR13 PRR15L PRSS22 PRXL2B PSEN1 PSG4 PSMA7 PSMB10 PSMB8 PSME3 PTGFRN PTMA PTP4A1 PTP4A2 PTPN12 PTPN14 PTPRF PTPRK PTPRM PTTG1IP PUDP PWWP3B PXDC1 QKI QSOX1 RAB10 RAB20 RAB25 RAB27B RAB32 RAB9A RAC1 RALA RALB RALGAPA2 RAP2B RAPGEF5 RASAL2 RASEF RASSF4 RASSF8 RB1CC1 RBM47 RBMS2 RBP1 RBPMS RCAN1 RCC2 RCN2 RDH10 RDH11 RERG RESF1 REST RETSAT RHBDF1 RHOB RHOC RHOU RHPN2 RIPK2 RIPK4 RND3 RNF103 RNF128 RNF19A RNF213 RNF44 RNPEP RPN2 RPS27L RPS6KA2 RRAS2 RSU1 S100A10 S100A11 S100A13 S100A14 S100A16 S100A6 SAMD12 SAT1 SCAF11 SCNN1A SCTR SDC1 SDC4 SDCBP SDHA SDHD SEL1L3 SEMA6A SEPHS2 SERINC2 SERINC5 SERPINA1 SERPINA3 SERPINA5 SERPINA6 SERPINB2 SERPINB8 SERPING1 SERTAD2 SESTD1 SETD7 SFPQ SFRP5 SFXN3 SGMS2 SGPP1 SH2D4A SH3BGRL2 SH3BGRL3 SH3BP4 SH3D19 SH3YL1 SHANK2 SHROOM3 SIAE SINHCAF SIPA1L1 SIRPA SKIL SLC12A2 SLC12A7 SLC15A1 SLC16A7 SLC17A4 SLC1A1 SLC25A23 SLC25A24 SLC25A3 SLC25A5 SLC28A3 SLC34A2 SLC35B2 SLC38A1 SLC38A2 SLC39A1 SLC3A1 SLC40A1 SLC43A3 SLC44A2 SLC44A3 SLC44A4 SLC46A3 SLC4A4 SLC6A20 SLCO3A1 SLFN5 SLMAP SLPI SMAD3 SMARCC1 SMC5 SMS SMURF1 SNAP23 SNX10 SNX6 SOD2 SOD3 SORBS2 SORT1 SOWAHC SOX4 SOX9 SP1 SP100 SPATS2L SPINT1 SPNS2 SPP1 SPSB1 SPTAN1 SPTBN1 SPTSSA SRGAP1 SRI SRP14 SRSF2 SRSF3 SSH3 ST14 ST3GAL1 ST6GAL1 ST6GALNAC2 STAMBP STARD7 STAT6 STAU1 STK17A STK24 STK38 STOM STRN STS STX7 STXBP3 SUCLG1 SUCLG2 SULT1C2 SVIL SWAP70 SYNCRIP SYNE1 SYNGR2 SYNPO SYPL1 TACC1 TACSTD2 TAGLN2 TANC1 TAPBP TBC1D16 TBC1D5 TC2N TCF7L2 TCIM TCP1 TEAD2 TES TFG TFPI TFPI2 TFRC TGFA TGFB2 TGFBR2 TGIF1 TGM2 TGOLN2 THSD4 TINAGL1 TJP1 TJP2 TLE1 TM4SF1 TM7SF3 TM9SF1 TM9SF3 TMBIM1 TMBIM6 TMC4 TMC5 TMEM106B TMEM123 TMEM127 TMEM132A TMEM139 TMEM144 TMEM165 TMEM41A TMEM43 TMEM45B TMEM50A TMEM51 TMEM87A TMEM87B TMEM98 TMOD3 TMPRSS2 TMPRSS3 TMSB10 TMSB4X TMT1A TNFAIP2 TNFAIP3 TNFAIP8 TNFRSF10B TNFRSF11B TNFRSF12A TNFRSF1A TNFRSF21 TNFSF10 TOB2 TOP2B TOR4A TP53BP2 TP53INP2 TPBG TPD52L1 TPGS2 TPI1 TPM1 TPM4 TRAK2 TRAM1 TRIB1 TRIM25 TRIM26 TRIM38 TRIM47 TRIM56 TRIM8 TRIP10 TRIP6 TRPV6 TSHZ2 TSPAN14 TSPAN15 TSPAN3 TSPAN6 TSPAN8 TSPO TST TTC9 TTN TTYH3 TUBA1A TUBA1C TUBB TUBB3 TUBB4B TUBB6 TUT7 TXN TXNIP UACA UBALD2 UBAP1 UBD UBE2H UBE2K UBE2L6 UGCG UGP2 UGT2A3 UGT2B15 UNC5CL UPK1B UQCRC2 UQCRFS1 UQCRH UTRN VAMP8 VANGL1 VAPA VASN VAT1 VAV3 VCAM1 VCL VDAC1 VDAC2 VGLL3 VMP1 VNN1 VPS26A VPS4B VSIG10 VTCN1 WAPL WBP2 WDR1 WDR72 WFDC2 WNK2 WSB1 WWC1 WWC2 WWTR1 XRCC5 XRN2 YAP1 YBX3 YTHDF2 YWHAB YWHAZ ZBTB20 ZC3H12A ZDHHC7 ZFP36 ZFP36L1 ZFP36L2 ZFYVE21 ZMPSTE24 ZNF117 ZNF208 ZNF217 ZNF292 ZNF503 ZNF704 ZNF83 ZSWIM6 ZYX

Column: mmc2.xlsx-Ductal-Xin_Cell_Metabolism
Genes (417): ABCF1 ABI1 ACAA2 ACTB ACTL6A ACTN4 ADAM10 ADAM17 ADAM9 ADH1C ADM AGT AKR1C1 AKR1C3 ALDH1A3 ALDH3A2 AMBP ANKRD10 ANKRD36C ANXA1 ANXA2 ANXA3 ANXA4 APCS APEX1 APRT AQP1 ARL6IP1 ARMC1 ARPC1A ARPC2 ARPC5 ARRDC3 ATP1A1 ATP1B1 B3GNT7 B4GALT1 BCL10 BHLHE40 BICC1 BIRC2 BIRC3 BLVRB BZW1 C1S C1orf198 C1orf56 C3 C6orf62 CA12 CA2 CALR CAP1 CAPG CAPN2 CAPNS1 CAPZA1 CARMIL1 CASP2 CASP4 CASP7 CAV2 CCDC167 CCL2 CCN1 CCN2 CCT6A CD44 CD58 CD59 CD74 CD9 CDC42 CDH1 CDH6 CEACAM6 CEACAM7 CETN2 CFB CFI CFL1 CFTR CHCHD5 CHIC2 CLDN1 CLDN10 CLDN2 CLDN4 CLIC1 CLINT1 CMPK1 CNN3 CNP COA4 COLGALT1 COPS5 CORO1C COX6B1 COX7B COXFA4 CRIM1 CRP CRYAB CTNNA1 CTNNB1 CTNND1 CTSD CTSH CTSS CTTN CXCL1 CXCL16 CXCL2 CXCL6 CXCL8 CYP3A5 DAZAP2 DDAH1 DDIT4 DDX47 DEFB1 DHRS3 DHX15 DLD DOCK5 DSC2 DUOX2 DUOXA2 DUSP1 DYNLL1 EDN1 EFEMP1 EFNA1 EIF3D EIF3I EIF4EBP1 EIF6 ELF3 EPS8 ERRFI1 ETFA F11R FAM117B FAM3B FAU FLRT2 GALNT3 GAPDH GATM GBP3 GDF15 GIPC2 GJA1 GLTP GLUL GMNN GNG12 GNG5 GOLM1 GSTK1 GSTP1 GTF2F2 H2BC12 HADHA HADHB HAT1 HES1 HIF1A HLA-B HLA-DRA HNF1B HNRNPA1 HSD17B2 IER3 IFIT3 IFITM2 IFITM3 IGFBP3 IL32 IPO5 IQCK IQGAP1 IRF2BP2 ITGA2 ITGAV ITGB1 ITGB6 ITGB8 JPT1 KCNJ16 KIAA1217 KLF6 KRT18 KRT19 KRT23 KRT7 KRT8 KRTCAP3 LAD1 LAMC2 LAPTM4B LBH LCN2 LGALS3 LGALS4 LIMA1 LITAF LSM12 LYPLA1 LYZ MAL2 MALL MARCKS MBOAT1 MET MIDEAS MIEN1 MMADHC MMP7 MRPL15 MRPS18A MSN MT1G MUC1 MYL12A MYL12B MYL6 NAMPT NBPF10 NCEH1 NCOA7 NDUFS3 NDUFS5 NECTIN4 NFIA NFIB NFKBIA NFKBIZ NHERF1 NNMT NR5A2 NUCLEOLIN NUDC NUPR1 OCLN ODC1 OLFM4 OST4 PARD6B PDGFA PDGFC PDLIM1 PDLIM3 PDP1 PDZK1IP1 PERP PET100 PFN1 PHGDH PIGR PIP4K2A PKM PLAUR PLP2 PLPP2 PLS3 PMEPA1 PNP POMP PPIA PPIC PRPS2 PRSS8 PSENEN PSMA4 PSMA7 PSMB10 PSMB3 PSMB6 PSMB9 PSMC4 PSMD14 PSME1 PSME2 PTBP2 PTGFRN PTGR1 PTP4A2 QARS1 RAB13 RAB9A RALB RAN RAP1B RAP2B RASSF3 RCAN1 RDX REG1A RHOC RND3 RNF19A RNF5 RPN1 RPS19 RPS27L RPSA RRAS S100A11 S100A13 S100A14 S100A16 SAT1 SDC4 SDCBP SDHA SDHD SEC61B SEL1L3 SERINC5 SERPINA11 SERPINA3 SERPINA5 SERPING1 SFT2D1 SGK1 SH3BGRL3 SHISA2 SKA2 SKIL SLC12A2 SLC15A1 SLC25A5 SLC35F2 SLC3A1 SLC40A1 SLC41A2 SLC44A4 SLC4A4 SLPI SNAP23 SNRPA1 SNRPB SOD2 SOX4 SOX9 SPINK1 SPTBN1 SQOR SRI STOM SYNGR2 SYPL1 TACC1 TACSTD2 TAGLN2 TAPBP TAX1BP3 TC2N TCIM TENT5A TES TFPI TFPI2 TGM2 TINAGL1 TJP1 TM4SF1 TMBIM6 TMC5 TMEM123 TMEM144 TMEM50A TMSB10 TMSB4X TNFAIP2 TNFAIP8 TNFRSF12A TNFSF10 TOMM22 TP53 TPI1 TPM1 TPM4 TRIP6 TRPV6 TSPAN31 TSPO TUBA1C TUBB TUBB4B TUBB6 TUFT1 TXN TXNIP UBD UBE2K UFC1 UGCG UGT2A3 UGT2B15 UQCR10 VAMP8 VCAM1 VNN1 VNN2 VSIG10 VTCN1 WDR1 WTAP XRCC5 YBX3 YPEL5 ZFAND5 ZFP36L1 ZFP36L2 ZMPSTE24

Column: mmc2.xlsx-Ductal-Enge_Cell
Genes (1057): AAMP AAR2 ABCC3 ABCF1 ABHD11 ABHD12 ABHD2 ABHD4 ABI1 ABTB2 ACAA1 ACAA2 ACADVL ACAT2 ACO2 ACOT9 ACSS2 ACTB ACTG1 ACTN1 ACTN4 ACTR1A ACTR3 ADAM10 ADAM9 ADAMTS1 ADAMTS9 ADM AFDN AFG3L2 AGRN AHNAK AKAP13 AKAP7 AKR1C1 ALDH1A3 ALDH2 ALDH3A2 ALDOA AMBP AMOTL1 AMOTL2 ANKLE2 ANKRD10 ANO6 ANXA11 ANXA2 ANXA3 ANXA4 ANXA5 ANXA9 AP1B1 AP1M2 AP2M1 APEX1 APLP2 APOBEC3B APOBEC3C APP AQP1 ARAP2 ARF1 ARF6 ARFGAP2 ARHGAP12 ARHGAP29 ARID5A ARL6IP1 ARPC1B ARPC2 ARPC3 ARRDC3 ARSJ ASS1 ATF3 ATF4 ATP11A ATP1A1 ATP1B1 ATP5F1B ATP5F1C AUP1 B3GNT7 B4GALT1 B4GALT4 BACE2 BACH1 BAIAP2L1 BCAP31 BCL10 BCL2L1 BCL6 BDH2 BHLHE40 BICC1 BIRC2 BIRC3 BLNK BLVRB BNIP2 BZW1 C1R C1S C1orf116 C1orf198 C3 C3orf52 C6 CA2 CA4 CALD1 CALM2 CALR CAP1 CAPG CAPN1 CAPN2 CAPN6 CAPRIN1 CASP4 CASP7 CAST CAT CAV1 CAV2 CAVIN1 CCDC198 CCDC50 CCL2 CCN1 CCN2 CCND1 CCNL1 CCT2 CCT5 CD151 CD24 CD276 CD40 CD44 CD47 CD58 CD59 CD68 CD74 CD9 CDC37 CDC42 CDC42EP1 CDC42EP4 CDH1 CDH6 CDK14 CDKN1A CDKN2B CEMIP2 CFAP221 CFB CFI CFL1 CFLAR CFTR CHMP1A CHMP2B CHST15 CHTF8 CIAO1 CIB1 CLDN1 CLDN10 CLDN23 CLDN3 CLDN4 CLDN7 CLIC1 CLIC4 CLINT1 CLIP1 CLMN CLPTM1 CLTA CMPK1 CMTM6 CMTM7 CNDP2 CNGA3 CNN3 COL18A1 COMT COQ9 CORO1C COX4I1 COX5A COXFA4 CPM CREB3 CREB5 CRYAB CRYZ CS CSF1 CSNK1D CSRP1 CTNNA1 CTNNAL1 CTNNB1 CTSB CTSD CTSH CTSO CTSS CTTN CX3CL1 CXADR CXCL1 CXCL16 CXCL2 CXCL3 CXCL6 CXCL8 CYB5R3 CYC1 CYFIP1 CYP3A5 CYP51A1 CYTH2 DAB2 DAG1 DAP DAZAP2 DBN1 DCDC2 DDAH1 DDAH2 DDIT3 DDIT4 DDOST DDX39A DDX3X DDX47 DDX5 DDX52 DEFB1 DENND2B DERL1 DGCR2 DHCR24 DHCR7 DHRS3 DHRS7B DHX15 DHX9 DIDO1 DNAJB4 DOCK1 DPP3 DSC2 DSG2 DSP DST DUSP1 DUSP10 DYNLT1 EBP ECH1 ECHDC1 EDN1 EEIG1 EEPD1 EFEMP1 EFNA1 EFTUD2 EGFR EGLN1 EGR1 EHD1 EHD4 EHF EIF1 EIF3D EIF3I EIF4EBP2 EIF4G1 EIF4G2 EIF4H EIF5 EIF5A EIF6 ELF3 ELK3 ELOVL1 ELOVL5 ENC1 ENO1 ENTPD6 EPAS1 EPHA2 EPHB6 EPS8 ERBB2 ERBB3 ERGIC3 ERICH5 ERRFI1 ESYT1 ETS2 EWSR1 EXT1 EXT2 EZR F11R F2RL1 FAM171A1 FAM234A FAM32A FAT1 FBXO3 FBXO34 FDFT1 FDPS FGFBP1 FGFR2 FGFR4 FILIP1L FKBP4 FLII FLNA FLOT2 FLRT2 FNDC4 FOSL1 FPGS FRAS1 FRMD6 FRMD8 FSTL1 FSTL3 FTSJ3 FUS GADD45A GADD45B GALNT1 GALNT2 GALNT3 GAPDH GAS6 GATA6 GBP3 GDE1 GDF15 GGT1 GGT6 GLIPR1 GLIS3 GLO1 GLUL GMNN GNAI3 GNG11 GNG12 GNG5 GOLM1 GOT1 GOT2 GPAT4 GPI GPN1 GPR108 GPRC5B GPX2 GRB2 GRB7 GSS GSTK1 GSTM4 GSTO1 GSTP1 GTF3C2 GYPC H1-0 H1-2 H3-3B HABP2 HADHA HADHB HBEGF HDHD3 HEBP1 HEG1 HES1 HEXB HGS HGSNAT HHEX HIF1A HK1 HKDC1 HLA-B HLA-C HLA-DRB1 HMGA1 HMGB1 HMGN1 HMOX2 HNF1B HNMT HNRNPA2B1 HNRNPC HNRNPF HNRNPH1 HNRNPK HNRNPM HNRNPR HOMER2 HSD17B2 HSD3B7 HSP90AA1 HSPA9 HSPB1 HSPB8 ICAM1 ID1 ID2 ID4 IDH2 IDH3B IER2 IER3 IFIT3 IFITM2 IFITM3 IFNAR1 IFNAR2 IFNGR1 IFNGR2 IGF2BP2 IL15RA IL1R1 IL32 IL4R IL6ST ILF2 ILF3 ILK INAVA INSIG2 IQCK IQGAP1 IQGAP2 IRAK2 IRF1 ISYNA1 ITGA2 ITGA3 ITGA5 ITGB1 ITGB5 ITGB6 ITGB8 ITIH5 ITPKC ITPR2 JAG1 JAK1 JCAD JPT1 JUP KCNJ15 KCNK5 KCTD10 KDM5B KDSR KIAA0040 KIAA1191 KIAA1217 KLF10 KLF5 KLF6 KLHL21 KLHL5 KRT18 KRT19 KRT23 KRT7 KRT8 KRT80 LAD1 LAMA3 LAMB2 LAMB3 LAMC1 LAMC2 LAMP2 LAP3 LAPTM4A LAPTM4B LASP1 LBR LCN2 LDHA LDLR LEPROT LGALS3 LGALS4 LGALS8 LIF LIPH LITAF LMAN2 LMNA LMO7 LPP LRATD2 LRG1 LRP10 LRRC41 LRRC59 LRRC8A LRRFIP1 LRRFIP2 LSR LTBR LURAP1L LY6E M6PR MACC1 MAFF MAL2 MALL MAOA MAOB MAP1LC3B MAP1S MAP2K3 MAP3K20 MAP3K8 MAP4 MAPK1IP1L MAT2B MATN2 MCAM MCL1 MCRS1 MET MID1 MLF2 MMP7 MOAP1 MPZL1 MPZL2 MSMO1 MSN MTCH1 MTMR14 MTUS1 MUC20 MUC6 MUL1 MVP MX1 MYADM MYD88 MYH9 MYL12A MYL12B MYL6 MYO10 MYO1B MYO1C MYO1E MYO5B MYO6 MYOF MYRF MYZAP NAA50 NAMPT NCEH1 NCOA7 NCSTN NDFIP2 NDRG2 NDUFA10 NDUFV1 NECAP2 NECTIN2 NECTIN4 NEDD4L NEK6 NET1 NEU1 NEURL3 NF2 NFE2L2 NFIB NFKBIA NFKBIZ NHERF1 NHSL3 NINJ1 NIPAL1 NIPSNAP2 NKIRAS2 NMT2 NONO NOTCH2 NPC1 NPEPPS NPNT NR1D1 NR1H2 NR5A2 NRAS NRBP1 NRP1 NT5C2 NTN4 NTRK2 NUAK2 NUCLEOLIN NUP88 NUP93 OCLN ODC1 OGDH OLFM4 ONECUT2 OSBPL9 OSGIN2 OSMR P2RX4 PAQR5 PARD6B PARP14 PARP4 PARVA PATJ PCCA PDCD6 PDCD6IP PDE3A PDGFD PDHA1 PDLIM1 PDLIM3 PDLIM7 PDP1 PDZK1IP1 PFKFB3 PFKP PFN1 PGD PGK1 PHB1 PHGDH PHKG2 PHLDA2 PHLDB2 PIEZO1 PIGR PIGS PIK3AP1 PIM1 PIM3 PISD PITPNB PKHD1 PKM PKP3 PLAU PLAUR PLD1 PLEC PLEKHB2 PLK2 PLLP PLPP2 PLS3 PLSCR1 PLXNB2 PMEPA1 PMPCB PNPLA2 PNRC1 PNRC2 POLDIP2 POLDIP3 PON2 POR PPARD PPIA PPIC PPM1G PPP1CA PPP1R11 PPP1R15A PPP1R1B PPP2CA PPP2R1A PRDX1 PROM1 PRSS22 PRSS8 PSAP PSEN1 PSMA7 PSMB7 PSMC3 PSMC4 PSMD11 PSMD13 PSMD14 PSMD2 PSMD9 PSME1 PSME2 PSME3 PTBP1 PTMA PTP4A1 PTP4A2 PTPRF PTPRK PTTG1IP PUF60 PUM1 PVR PXDC1 PXN QSOX1 RAB10 RAB11FIP1 RAB11FIP4 RAB32 RAB3IP RAB5B RAB5C RAB7A RAB8A RAB9A RAC1 RAF1 RALB RALY RAMP1 RAN RANGAP1 RAP1B RAP2B RASGRP3 RASSF4 RBBP7 RBM47 RBP1 RBPMS RCAN1 RCN1 RCN2 RDH11 RELA RESF1 REST RETSAT RFX5 RGS3 RHOA RHOC RHPN2 RIC8B RIPK2 RIPK4 RIPOR1 RND1 RNF10 RNF114 RNF149 RNF19A RNF24 RNF4 RNH1 RORA RPLP0 RPLP1 RRAS2 RSU1 RTKN RUSC2 S100A10 S100A11 S100A13 S100A14 S100A16 S100A6 SAP30BP SAT1 SCNN1A SCTR SDC1 SDC4 SDCBP SDHA SDHD SEL1L3 SEMA3B SEMA6A SERINC2 SERPINA11 SERPINA3 SERPINA4 SERPINA5 SERPINA6 SERPINB8 SERPINB9 SERPING1 SERPINH1 SERTAD1 SESN2 SF3B1 SF3B4 SFRP5 SFT2D1 SFXN3 SGK1 SGMS1 SGPL1 SH2D3A SH3BGRL3 SH3BP4 SH3RF1 SH3YL1 SHC1 SIPA1L1 SIRPA SKP1 SLC12A2 SLC16A7 SLC25A3 SLC25A5 SLC28A3 SLC2A1 SLC34A2 SLC35A4 SLC35B2 SLC38A1 SLC38A2 SLC38A3 SLC39A1 SLC39A14 SLC3A1 SLC3A2 SLC41A1 SLC43A3 SLC44A2 SLC44A3 SLC44A4 SLC4A4 SLC75A1 SLFN5 SLPI SMAD3 SMAGP SMIM15 SMOX SMS SNAP23 SNRNP200 SNRPB SNX9 SOAT1 SOD2 SOD3 SORBS2 SOX4 SOX9 SP100 SP140L SPATS2L SPHK1 SPINT1 SPP1 SPPL2A SPR SPTAN1 SPTBN1 SQLE SQOR SQSTM1 SRP14 SRSF2 SRSF3 ST14 ST3GAL1 STAP2 STAT1 STAT3 STAT6 STAU1 STC1 STK17A STOM STX3 SUB1 SUN1 SUSD6 SVIL SWAP70 SYNGR2 SYPL1 TACC1 TACSTD2 TAGLN2 TANC1 TANK TAP1 TAPBP TAX1BP3 TBC1D8 TBK1 TC2N TCF12 TCIM TCP1 TES TESC TFPI TFPI2 TGFA TGFB2 TGIF1 TGM2 TGOLN2 THSD4 TINAGL1 TJP1 TJP2 TKT TM4SF1 TM7SF3 TM9SF1 TMBIM1 TMBIM6 TMC4 TMC6 TMED9 TMEM120A TMEM123 TMEM43 TMEM50A TMEM51 TMEM63A TMEM87A TMEM87B TMEM98 TMPRSS2 TMSB10 TMSB4X TNFAIP1 TNFAIP2 TNFAIP3 TNFRSF10B TNFRSF10D TNFRSF12A TNFRSF1A TNFSF10 TNIP1 TNS1 TOB1 TOM1 TOMM34 TOR1AIP1 TPBG TPD52L2 TPGS2 TPI1 TPM1 TPM3 TPM4 TRAF3IP2 TRAP1 TREX1 TRIB1 TRIM47 TRIP10 TRIP6 TRPV6 TSG101 TSPAN14 TSPAN15 TSPAN31 TSPAN6 TSPAN8 TSPO TTLL4 TTYH1 TUBA1B TUBA1C TUBB TUBB2A TUBB4B TUBB6 TUFM TXN TXNIP TXNRD1 U2AF1 UBA1 UBAP1 UBAP2L UBC UBD UBE2D3 UBE2I UBE2Z UGCG UGP2 UGT2A3 UPK1B UQCRC1 UTRN UXS1 VAMP8 VANGL1 VAV3 VCAM1 VCL VCP VDAC1 VMP1 VNN1 VPS26A VPS37B VSIR VTCN1 VTN WBP2 WDR1 WDR45B WWP2 WWTR1 XRCC5 XRCC6 YBX3 YES1 YIPF3 YJU2 YWHAB YWHAZ ZBTB20 ZBTB43 ZC3H12A ZDHHC3 ZFAND6 ZFP36 ZFP36L1 ZNF207 ZNF217 ZYX

Column: mmc2.xlsx-Ductal-Segerstolpe_Cell_Metabolism
Genes (1437): AAMDC ABCC3 ABHD11 ABHD3 ABHD4 ABI1 ABRACL ACAA1 ACAA2 ACADS ACADVL ACAT2 ACO2 ACOT9 ACP1 ACSF2 ACSS1 ACSS2 ACTB ACTG1 ACTL6A ACTN1 ACTN4 ACTR1B ACTR3 ADAM10 ADAM9 ADAMTS9 ADGRF1 ADH1C ADI1 ADM AGPAT2 AGR3 AGRN AGTRAP AHCYL1 AIMP2 AK1 AKAP7 AKR1A1 AKR1B10 AKR1C1 AKR1C3 ALDH1A3 ALDH1B1 ALDH2 ALDH3A2 ALDOA ALG3 ALG5 ALKAL2 AMBP ANGPTL4 ANKRD1 ANKRD10 ANO6 ANXA1 ANXA11 ANXA2 ANXA3 ANXA4 ANXA5 ANXA9 AP1M2 APCDD1 APCS APEH APEX1 APH1A APLP2 APOBEC3B APOBEC3C APOL2 APP APRT AQP1 ARF4 ARF5 ARHGDIA ARL6IP1 ARL6IP5 ARPC1A ARPC1B ARPC2 ARPC3 ARPC4 ARPC5 ARPC5L ARRDC1 ASL ASRGL1 ASS1 ATF3 ATP1A1 ATP1B1 ATP5F1A ATP5F1B ATP5F1C ATP5F1D ATP5MC3 ATP5MK ATP5PB ATP5PD ATP5PO ATP6V0E1 AUH AUP1 AURKAIP1 B2M B3GNT3 B4GALT1 B4GALT4 BAAT BABAM2 BACE2 BAIAP2L1 BAMBI BANF1 BBC3 BCAP31 BCKDK BCL10 BCL2L1 BCL3 BDH2 BECN1 BHLHE40 BIK BLNK BLOC1S4 BLVRB BNIP2 BPHL BRI3 BTF3 BTG1 BZW2 C1QBP C1R C1S C1orf116 C1orf198 C3 C4BPA C5orf15 C6 C6orf141 C6orf62 CA12 CA2 CA4 CALD1 CALM2 CALR CAP1 CAPG CAPN1 CAPN2 CAPN5 CAPN6 CAPNS1 CAPS CAPZA1 CAPZA2 CARD19 CARHSP1 CASP1 CASP4 CASP6 CASP7 CAST CAT CAV2 CBR1 CBX3 CCDC167 CCDC198 CCDC47 CCL2 CCL28 CCN1 CCN2 CCNC CCND1 CCNG1 CCNI CCT2 CCT5 CCT6A CD151 CD24 CD276 CD44 CD47 CD58 CD59 CD68 CD74 CD9 CDC34 CDC37 CDC42 CDC42EP1 CDC42EP4 CDC42EP5 CDH1 CDH3 CDIPT CDK2AP2 CDKN1A CDKN2B CDR2L CDX2 CEACAM6 CEACAM7 CEBPB CEBPD CERS2 CES1 CETN2 CFAP221 CFAP298 CFB CFH CFI CFL1 CFLAR CFTR CHCHD10 CHCHD2 CHI3L1 CHIC2 CHMP1A CHMP1B CHMP2A CHMP2B CHMP4C CHP1 CHST4 CIAO2A CIAPIN1 CIB1 CIMAP1B CITED4 CLDN1 CLDN10 CLDN2 CLDN23 CLDN3 CLDN4 CLDN7 CLIC1 CLINT1 CLMN CLN3 CLPTM1 CLTA CLTB CLTRN CMPK1 CMTM6 CMTM7 CNDP2 CNFN CNIH1 CNIH4 CNN2 CNN3 CNOT8 COA1 COL18A1 COMMD7 COMT COMTD1 COPS5 COQ9 CORO1C COX20 COX4I1 COX5A COX5B COX6A1 COX6B1 COX7B COX7C COXFA4 CPTP CRB3 CREB3 CREB3L1 CREB5 CREG1 CRK CRP CRYAB CRYZ CS CSF1 CSNK2B CSRP1 CSTB CTNNA1 CTNNAL1 CTNNB1 CTNND1 CTSA CTSB CTSC CTSD CTSE CTSH CTSS CTTN CTXN1 CX3CL1 CXADR CXCL1 CXCL16 CXCL2 CXCL6 CXCL8 CXXC5 CYB561D2 CYB5A CYB5R3 CYBA CYC1 CYP1A1 CYP3A5 DAB2 DAD1 DARS1 DAZAP2 DBI DBN1 DCDC2 DCTD DCTN2 DCTPP1 DDAH1 DDAH2 DDIT4 DDOST DDR1 DDRGK1 DDX47 DDX5 DECR1 DEFB1 DEGS2 DENND2B DERA DERL1 DGLUCY DHCR24 DHCR7 DHRS3 DHRS7 DHRS7B DHX15 DHX32 DLD DMAC2 DMKN DNAJA1 DNAJB1 DNAJB11 DNAJC15 DNAJC22 DNAL4 DNPH1 DOK4 DPAGT1 DPCD DPP3 DSC2 DSG2 DST DSTN DUOX2 DUOXA2 DUSP1 DUSP23 DUSP4 DYNLL1 DYNLT1 EBP EBPL ECH1 ECHDC1 ECHS1 ECI1 EDEM2 EDF1 EDN1 EEF1D EEIG1 EFEMP1 EFNA1 EFNA4 EGR1 EHD4 EHF EIF1 EIF3D EIF3G EIF3I EIF3M EIF4E2 EIF4G2 EIF6 ELF3 ELOB ELOVL1 ELOVL5 EMC3 EMC4 EMC6 ENC1 ENO1 EPCAM EPHX1 EPS8 EPS8L2 ERBB2 ERBB3 ERGIC1 ERGIC3 ERH ERICH5 ERO1A ERP27 ERRFI1 ERV3-1 ESD ETFA ETHE1 ETS2 EXT1 EZR F11R F2RL1 FADD FADS3 FAHD1 FAIM FAM162A FAM171A1 FAM32A FAM3B FAM89B FAU FBLIM1 FBP1 FBXO21 FBXO3 FBXO34 FDFT1 FGFR4 FGGY FH FHL2 FILIP1L FKBP1A FLNA FLOT2 FLRT2 FLRT3 FNDC4 FNTA FOLR1 FOS FPGS FSTL1 FSTL3 FTH1 FUCA1 FUT3 FUT6 FXYD2 G6PD GABARAPL1 GADD45A GADD45B GADD45GIP1 GALE GALK1 GALNT1 GALNT3 GAPDH GAS6 GATM GBP2 GBP3 GCHFR GCNT3 GDE1 GDF15 GGT1 GGT6 GHITM GINM1 GIPC1 GJA1 GJB1 GLO1 GLOD4 GLRX3 GLRX5 GLUL GMDS GMNN GMPR2 GNG12 GNG5 GOLM1 GOLPH3 GOT1 GOT2 GPC1 GPI GPN1 GPR108 GPRC5B GPRC5C GPX1 GPX2 GRB7 GRHPR GRN GSDMD GSN GSTA1 GSTK1 GSTM4 GSTO1 GSTP1 GSTT1 GTF2B GUCD1 GULP1 GYPC H1-0 H3-3A H3-3B H3-5 H4C3 HABP2 HADHA HADHB HBP1 HCFC1R1 HDGF HDHD3 HDHD5 HEBP1 HEBP2 HES1 HES4 HEXB HFE HGD HHEX HIBADH HIF1A HIGD2A HKDC1 HLA-B HLA-C HLA-DMA HLA-DMB HLA-DPA1 HLA-DPB1 HLA-DQB1 HLA-DRA HLA-DRB1 HLA-DRB5 HLA-F HM13 HMG20B HMGA1 HMGCL HMGN1 HMOX1 HNF1B HNMT HNRNPA0 HNRNPA2B1 HNRNPAB HNRNPF HNRNPK HOMER2 HPCAL1 HS3ST1 HSBP1L1 HSD11B2 HSD17B11 HSD17B2 HSD17B4 HSD3B7 HSP90AA1 HSP90B1 HSPA1A HSPA8 HSPB1 HSPB8 HTATIP2 HYAL1 HYAL2 IAH1 ICAM1 ID1 ID2 ID3 IDH2 IDH3B IDH3G IER2 IER3 IFIT2 IFIT3 IFITM2 IFITM3 IFNAR2 IFNGR1 IFNGR2 IFT22 IGFBP3 IGFBP6 IGFBP7 IGSF8 IL10RB IL15RA IL1RN IL32 ILF2 ILK IMP3 IMP4 IMPA2 ING4 INSIG2 IQCK IRF1 IRF9 ISG15 ISYNA1 ITGA3 ITGB1 ITGB4 ITGB6 ITM2B ITPA JOSD2 JPT1 JUN JUNB JUND JUP KARS1 KCNJ15 KCNJ16 KCNK5 KCNQ1 KHDRBS1 KIAA1191 KIF5B KLF5 KLF6 KRT18 KRT19 KRT23 KRT7 KRT8 KRT80 KRTCAP3 LAD1 LAMB2 LAMB3 LAMC2 LAMP2 LAMTOR1 LAMTOR2 LAMTOR5 LAP3 LAPTM4A LAPTM4B LARP6 LASP1 LBH LCN2 LDAF1 LDHA LEPROT LEPROTL1 LGALS1 LGALS3 LGALS3BP LGALS4 LGALS9 LIMA1 LIPH LITAF LLGL2 LMAN2 LMNA LPAR2 LRG1 LRP10 LRRC59 LRRC75B LRRFIP1 LSR LTBR LURAP1L LY6E LYPD1 LYPLA2 M6PR MAEA MAF1 MAL2 MALSU1 MAP1LC3B MAP2K3 MAP4 MARCKSL1 MAT2A MAT2B MCAM MCCC1 MCL1 MDH1 MDK MEA1 MED10 MELTF METTL17 MGAT4B MGST2 MGST3 MICA MIF4GD MLEC MLF2 MMADHC MMP24OS MMP7 MORN2 MOSPD3 MPC1 MPST MPZL1 MPZL2 MRPL12 MRPL13 MRPL14 MRPL15 MRPL23 MRPL27 MRPL34 MRPL37 MRPL39 MRPL43 MRPL49 MRPL52 MRPL58 MRPS12 MRPS18A MRPS18B MRPS2 MRPS28 MRPS35 MRPS7 MSMO1 MSN MT1E MT1F MTCH2 MTFP1 MUC1 MUC13 MUC20 MUL1 MVB12A MVP MYADM MYD88 MYH14 MYH9 MYL12A MYL12B MYL6 MYL9 MYO1C MYO6 MYRF MYZAP NACA NAMPT NAP1L4 NCEH1 NCF2 NCK2 NCOA7 NDFIP2 NDRG2 NDUFA2 NDUFA6 NDUFA9 NDUFB10 NDUFB4 NDUFB5 NDUFB7 NDUFS1 NDUFS2 NDUFS3 NDUFS4 NDUFS5 NDUFS8 NDUFV1 NECAP2 NECTIN2 NECTIN4 NEDD9 NEK6 NEURL3 NFE2L2 NFIB NFKBIA NFKBIE NFKBIZ NHERF1 NHSL3 NINJ1 NIPSNAP1 NIPSNAP2 NIT1 NIT2 NMB NME2 NMI NNMT NQO1 NR0B2 NR1H2 NR1H4 NR5A2 NRBP1 NRP1 NSMCE1 NT5C NTAN1 NTMT1 NTN4 NTPCR NUCLEOLIN NUPR1 NUTF2 OCIAD2 ODC1 OLFM4 ONECUT1 ORAI1 ORMDL2 OSMR OST4 OSTC P4HB PABPC1 PACSIN2 PAH PCBP1 PCCA PDCD10 PDCD6 PDCD6IP PDGFD PDHA1 PDIA4 PDIA5 PDIA6 PDLIM1 PDLIM3 PDLIM7 PDP1 PDZK1IP1 PEA15 PERP PFDN1 PFKFB3 PFKL PFKP PFN1 PGD PGK1 PGLS PHB1 PHB2 PHGDH PHLDA2 PHLDB2 PIERCE1 PIGR PIGS PIK3AP1 PIK3IP1 PINK1 PKM PKP3 PLAU PLAUR PLBD1 PLEK2 PLEKHB1 PLEKHJ1 PLGRKT PLLP PLP2 PLPP1 PLPP2 PLS3 PLSCR1 PLXNB2 PMEPA1 PNP PNPLA2 PNRC1 POLD4 POLDIP2 POLE4 POLR1D POLR2G POLR2H POMP PON2 POP5 POR PPA1 PPA2 PPCS PPDPF PPIA PPIC PPIF PPM1G PPP1CA PPP1CB PPP1R11 PPP1R14B PPP1R15A PPP1R1B PPP2CA PPP2R1A PPP4C PRDX1 PRDX3 PRDX6 PRELID1 PRKCD PROCR PROM1 PRR13 PRR15L PRSS22 PRSS8 PSAP PSENEN PSMA1 PSMA2 PSMA3 PSMA4 PSMA6 PSMA7 PSMB1 PSMB10 PSMB4 PSMB7 PSMB8 PSMB9 PSMD13 PSMD6 PSMD9 PSME1 PSME2 PSMG2 PTBP1 PTGES3 PTGR1 PTMA PTP4A1 PTP4A2 PTPA PTPMT1 PTPRF PTPRK PTRHD1 PTTG1IP PUDP PXDC1 PYCARD QSOX1 R3HDM4 RAB10 RAB11B RAB11FIP1 RAB13 RAB25 RAB32 RAB5C RAB5IF RAB9A RAC1 RALA RALB RALY RAMP1 RAN RAP1GAP RASEF RASSF4 RASSF7 RBM47 RBP1 RBPMS RCAN1 RCN2 RDH11 REEP5 REEP6 RELA RER1 RERG RETSAT RGS3 RHOA RHOB RHOC RHOD RHOG RHOV RHPN2 RIPK2 RNASE1 RND1 RND3 RNF114 RNF128 RNF149 RNF167 RNF181 RNF19A RNF7 RNPEP RPL23 RPL26 RPL27 RPL37 RPLP1 RPLP2 RPN1 RPN2 RPS12 RPS13 RPS16 RPS19 RPS21 RPS27L RRAGA RRAS RTKN RTN3 RTP4 RUVBL2 S100A10 S100A11 S100A13 S100A14 S100A16 S100A6 SARNP SAT1 SAT2 SCD5 SCNN1A SCTR SDC1 SDC4 SDCBP SDF2 SDHA SDHB SDHD SEC11A SEL1L3 SELENBP1 SELENOP SELENOS SELENOW SEMA3B SEMA6A SEPHS2 SERINC2 SERINC3 SERPINA1 SERPINA3 SERPINA4 SERPINA5 SERPINA6 SERPINB1 SERPINB6 SERPINB8 SERPING1 SERPINH1 SF3B4 SF3B5 SF3B6 SFRP5 SFT2D1 SFTA2 SFXN3 SGK1 SH2D3A SH3BGRL3 SH3BP4 SHISA5 SIGIRR SIGMAR1 SKP1 SLC12A2 SLC12A7 SLC15A1 SLC16A3 SLC1A1 SLC25A10 SLC25A11 SLC25A29 SLC25A3 SLC25A37 SLC25A39 SLC25A5 SLC2A1 SLC34A2 SLC35A4 SLC35B2 SLC35F6 SLC38A1 SLC39A1 SLC3A1 SLC40A1 SLC41A3 SLC43A3 SLC44A2 SLC44A3 SLC44A4 SLC4A4 SLC61A1 SLC66A3 SLC67A1 SLC75A1 SLPI SMAD3 SMAGP SMARCD3 SMIM20 SMIM22 SMS SMUG1 SMYD2 SNAP23 SNAPIN SNF8 SNRPB SNX10 SNX3 SNX6 SOAT1 SOD2 SOD3 SORBS2 SOX4 SOX9 SP100 SPATA20 SPATS2L SPG21 SPINT1 SPNS1 SPNS2 SPP1 SPPL2A SPR SPSB3 SPTBN1 SPTSSA SQOR SQSTM1 SRI SRP14 SRP9 SRSF2 SRSF9 SSBP1 SSNA1 SSR2 ST14 ST6GALNAC2 STAP2 STARD7 STAT6 STAU1 STK17A STK38 STOM STOML2 STXBP2 STXBP3 SUCLG1 SUCLG2 SUMF1 SUN2 SUPT4H1 SUSD6 SYNGR1 SYNGR2 SYPL1 SYT8 TACC1 TACSTD2 TAF10 TAGLN2 TALDO1 TANK TAP1 TAPBP TAX1BP1 TAX1BP3 TCEA3 TCIM TCIRG1 TCN1 TCP1 TES TESC TEX264 TFG TFPI TFPI2 TFRC TGFA TGIF1 TGM2 THAP4 THUMPD1 TIMM10 TIMM17A TIMM23 TIMM8B TIMP2 TINAGL1 TJP1 TJP2 TJP3 TKT TM4SF1 TM7SF2 TM7SF3 TM9SF1 TM9SF2 TMBIM1 TMBIM4 TMBIM6 TMC4 TMC5 TMC6 TMED2 TMED9 TMEM109 TMEM115 TMEM120A TMEM123 TMEM125 TMEM134 TMEM139 TMEM140 TMEM14C TMEM165 TMEM179B TMEM205 TMEM219 TMEM254 TMEM35B TMEM37 TMEM41A TMEM50A TMEM51 TMEM54 TMEM63A TMEM87A TMEM98 TMEM9B TMPRSS2 TMPRSS3 TMSB10 TMSB4X TMX2 TNFAIP2 TNFRSF10A TNFRSF10B TNFRSF11B TNFRSF12A TNFRSF1A TNFRSF21 TNFSF10 TNFSF13 TNIP1 TOB1 TP53I3 TPBG TPD52L1 TPGS2 TPI1 TPM1 TPM4 TPPP3 TPRA1 TRADD TRAF4 TRAM1 TRAP1 TRAPPC1 TRAPPC3 TRAPPC5 TRIB1 TRIM22 TRIM47 TRIM5 TRIP6 TRIR TRPV6 TRUB2 TSC22D1 TSG101 TSPAN1 TSPAN14 TSPAN15 TSPAN3 TSPAN6 TSPAN8 TSPO TST TTC1 TTYH1 TUBA1A TUBA1C TUBB TUBB3 TUBB4B TUBB6 TUFM TWF2 TXN TXNDC17 TXNIP TXNRD1 TYMP UBC UBD UBE2I UBE2L6 UBE2Z UBL7 UCHL3 UGCG UGP2 UGT2A3 UGT2B15 UPK1B UPP1 UQCR10 UQCRC1 UQCRC2 UQCRFS1 UQCRH UQCRQ UXS1 VAMP8 VASN VAT1 VAV3 VCAM1 VCL VCP VDAC1 VDAC2 VGLL4 VMP1 VNN1 VNN2 VPS25 VPS26A VPS29 VPS35 VPS37B VSIR VTCN1 VTN VWA1 WBP2 WDR1 WFDC2 WLS WTAP WWTR1 XRCC5 XRN2 YBX3 YDJC YIPF3 YWHAB YWHAQ YWHAZ ZC3H12A ZDHHC1 ZDHHC12 ZDHHC16 ZFAND6 ZFP36 ZFP36L1 ZFP36L2 ZFYVE21 ZNF207 ZNF302 ZNHIT3 ZNRD2 ZYX
